Paper: PMC5512583
Gene lists read by software from the paper's tables and supplementary files (Rummagene). Names were converted to human gene symbols, whatever the organism studied; row order is not kept.

Column: v1.xml-Table_1-Unnamed_0
Genes (8): ATM CCND1 CDKN2A EGFR FGFR1 NOTCH1 PIK3CA TRAF3
